Paper: PMC12170466
Gene lists read by software from the paper's tables and supplementary files (Rummagene). Names were converted to human gene symbols, whatever the organism studied; row order is not kept.

Column: 12672_2025_2996_MOESM1_ESM.xlsx-Sheet1-Genes
Genes (64): PI4KB, DDIT3, GPR153, CSF1, PPP3CA, CFD, CASP3, TAAR5, MAPK1, INSRR, AKT1, GPR15, HSPB8, CASP7, HSPA5, LPAR1, TAAR9, PRKACG, MARK4, TP53, MAPK14, EIF2S1, LCK, RYR2, RYR1, USP10, CTDSP2, PEBP1, DSTYK, MYLK, MAP2K2, PRAG1, SSTR5, CDKN3, ADGRG1, TNK2, ITPR3, ATP23, NT5C, MCU, RNF181, CASP9, HACD2, MAPK8, ERN1, UBE2U, CASP4, CAMK2B, PRKAG3, ATF6, MKNK2, PHB1, UQCRC1, PDCD5, G6PC2, SSTR3, PDCD6IP, IGF1R, CCR4, NFKB1, PLPP2, RGR, TNFRSF19, CDK4

Column: 12672_2025_2996_MOESM2_ESM.xlsx-Sheet1-C1-C2_C1-C3_C2-C3
Genes (326): MAP7D1, EPHA3, SYNM, HEG1, AHNAK, IRAG1, LIX1L, CPED1, ABCA1, LTBP4, CPXM2, OLFML3, SYT11, COL6A1, CELF2, RCAN2, SHISA3, CD74, DTX1, PDGFRB, MRC2, MYH11, COL8A2, RAMP1, QKI, CD1C, SLCO2A1, HSPG2, CXCL12, CDC42EP1, KIT, EMILIN1, ICAM1, LRRC32, CDKN1C, SGPP2, CKB, LZTS1, MSC, CDH11, GAS6, PTGIS, TGFBR2, COL4A2, ENTPD1, TNS2, MAP3K3, MAFB, ITGAL, ATP2B4, CKS2, SERPINF1, NFASC, TSPAN11, CPA3, DPYSL2, FBLN1, ZCCHC24, APLNR, FAM107A, UTRN, PTPRS, CYP7B1, TNS1, RGS5, AEBP1, PRSS3, SERPING1, CFD, FBN1, CCL21, FERMT3, MEF2C, CPXM1, FBLN2, GAPT, NIBAN1, PKD1, LTBP2, FGD5, SDC3, FSTL1, KANK2, GPC6, ZBTB4, HLA-DOA, NGFR, THBS4, LOC102724971, HSD11B1, FMOD, PRELP, CYCS, DCN, MYRF, ABL1, CALCRL, OGN, PODN, GLIPR1, HIP1R, FMO2, IL6ST, GLIPR2, PLA2G2D, PECAM1, THBS1, FHL1, CAMK1D, SELP, RAC2, ARHGAP31, GBP4, C7, PRF1, TNFRSF1B, SEMA3G, COL8A1, MAF, FRZB, FLNC, MMRN2, PI16, GNG7, KIRREL1, PRKAR2B, EVC, PLEKHO1, PPP1R12B, GIMAP7, FYCO1, CDKN3, OMD, ITPR1, FILIP1L, COL3A1, POLD1, CHRDL1, ACACB, PALLD, MCM5, FLNA, PAPLN, GYPC, CRISPLD2, CCDC69, DDR2, ETV7, TMEM119, HLA-DQB1, MANEAL, CYBRD1, CYRIA, GRB7, KIAA1755, SLAMF7, ITGBL1, ITIH5, PRKACB, CTSO, SAMD9L, CLIC2, SORBS1, CFH, RAMP3, LAMA2, ROBO1, CCL19, A2M, UHRF1, COL6A3, ANXA6, DPT, SLC9A9, RGL1, TSC22D3, CCDC80, ACKR1, TNXB, SNRPF, GPR183, TRIB3, HLA-DMB, GUCY1A1, ALDH1A3, PHLDA2, COL5A1, ITPR3, CCNE1, P2RY14, LRP1, MOXD1, EBP, ARSB, FNBP1, BTG2, SCARF2, HSPB1, HIC1, MYH14, HOXA5, SCARA5, RFTN1, AOC3, NME1, S1PR1, ADAMTS1, SLIT3, FGL2, CMTM8, CDH5, CCN4, MDFIC, MACF1, C4A, SVEP1, ABCA3, LCK, CD93, CD38, ENG, HLA-DRA, TNC, GPR68, RASSF2, ITPKB, CYP1B1, LAMB2, CBX7, ADAM19, SYNPO, S1PR3, MSN, IKZF3, TEK, GGT5, FZD8, PLEK, FBLN5, CD3E, C1R, DOCK11, NR3C1, AXL, IL1R1, TXNIP, MFAP4, ITM2A, RASGRP2, CLEC10A, AQP1, ABI3BP, NLGN2, SYNPO2, IRF4, NID1, HEYL, CILP, UBE2C, TMEM52, ADH1B, TMPRSS2, ASB2, ITGA9, MMP2, C1S, CLEC14A, FZD4, KCTD12, SH3BP1, FNDC1, VCAN, PTGDS, FOXF1, SPARCL1, GNB4, ZEB2, SULF1, TIMP3, DCXR, FOLR2, C4B, SPON1, SESN3, OLFML2B, DCHS1, SMARCA2, IGFBP5, SEPTIN6, BOC, CLMP, CHST15, COL6A2, EFEMP1, HTRA3, SOD3, CCND2, PDGFRA, CAVIN2, CIITA, CCN2, DPYSL3, COL15A1, AKT3, MN1, KLF12, ANGPTL2, HSPE1, PTPRM, COL14A1, LRIG1, PRSS22, PNMA1, CCL11, CENPW, PLXDC2, ITGB7, IL2RB, SYNE1, PRKCB, GREM1, PER1, ADGRA2, ATP8B2, TLN1, F13A1
